Paper: PMC6407193
Gene lists read by software from the paper's tables and supplementary files (Rummagene). Names were converted to human gene symbols, whatever the organism studied; row order is not kept.

Column: 12917_2019_1826_MOESM2_ESM.xls-GeneSignal-Unnamed_0
Caption: 1. The datasets used to generate the co-expression network are included in Additional file **2**  Datasets used to generate co-expression network. (XLS 32 kb)
Genes (145): ALDH2 ACSL4 COL12A1 RTN4 GNAS RELA BCOR JAK2 PLAU TGIF1 PHF21A COPS2 ACLY TALDO1 MUC1 PTK2B DDX1 SERPINE2 ITGB5 CRLF3 STAT2 SLC37A4 EMP3 NBN MEF2D ARHGEF2 GALT CDKN1A NUP188 INHBA FADS3 BHLHE40 PTGS2 PKD1 THBS1 PLCD3 UCP2 CTNNB1 TNNT1 NUP43 CXCL8 MMP13 PIK3C3 FH KLF4 MLH1 EIF2B1 CCN1 FADS2 VLDLR MTIF2 CAT KIFAP3 BMPR1B NQO1 FOXA2 SDC1 BID HOOK2 ADM ADSS2 MAPK9 ERO1A HSF2 IL4R HES1 GLS PLEKHA1 EFNA1 MYO1B PRKCI CDA TYRO3 CTSL GLRX3 ECE1 TXNIP B2M VEGFA TPM1 COPS4 EHD1 ANXA4 NAGPA TXNL4A SLC1A1 CDC42SE1 XDH SALL1 GCLC SDC4 LRP5 SULT2B1 ASNS BCAS2 IGF1R SNRPD3 ZFP36 FBXO5 GPX2 PHGDH KLF13 CES1 CFDP1 TFAP2C HILPDA TPM2 FOS ITGA5 HYOU1 SDC2 UBE2C FECH RAB5C SFN PMAIP1 SF3A3 FLT1 CTH COPS5 PRDX5 AQP1 JAG1 ANGPTL4 RNF7 DPYD PSMA7 COASY ADGRG1 MYO6 ACP2 PLK2 ETS1 NEDD9 LCP1 CAV2 AIF1 CCN2 RANBP2 CCL2 LAMA3 RAP2A SMAD2 ARG1 ITGAV
